Paper: PMC11892499 (part 4 of 5)
Gene lists read by software from the paper's tables and supplementary files (Rummagene). Names were converted to human gene symbols, whatever the organism studied; row order is not kept.

Column: ADVS-11-2404510-s002.xlsx-Table_S2-Unnamed_14
Genes (2389): MAT2A, ARF3, ZNF486, HYOU1, RUBCN, NUP54, MAPK1IP1L, SEL1L3, ZNF432, ASH1L, FAT4, ADA2, HIF1A, YLPM1, PLA2G15, LRRC37A3, ATF3, CCR2, SRSF3, PLD3, U2SURP, TGFBR3, ARHGAP30, TMEM100, ZFY, LMNTD1, KANSL1, IRF2BP2, SLC35A3, INO80D, SLC31A1, MYC, OGA, ATP1A1, GRIN3B, ZNF121, BCL2L2-PABPN1, ZNF146, KCTD12, FCN1, SETX, ACTR2, CDC42EP3, ZNF609, ASPA, NUDT4, PRRC2A, CLK1, MYCBP2, RBM33, PKN2, UBXN7, PDE2A, RIF1, TNRC6B, BCL11B, OSTC, MRPS33, DNM3, ZFYVE16, RAD50, NSD1, SECISBP2, GIT2, CDK13, UTRN, RBM25, SIN3B, EHMT2, YARS1, LPGAT1, RPS26, TTL, FAM167A, HMGB1, ECI2, TMEM209, CDK14, TRAK1, KIAA1958, SUPT6H, GUF1, HEATR5A, CDH4, ARSG, AGO2, TMEM38B, FAM133B, TBC1D3, HIPK1, RPUSD4, ATP1A2, FMNL3, CIMAP3, DUX4, BHLHE40, ZIC1, ZNF362, SCAF11, CPED1, BBS9, EIF4A2, TAF1D, MAPKBP1, CSMD2, CHD3, GPALPP1, NTRK3, BCL2L1, INTS6L, MAPK8IP3, VAMP1, LRRTM2, COL4A2, PSD3, ZNF626, SPRYD4, HLX, SLC12A6, BROX, NINL, SHC1, ARRDC3, FABP5, NDUFS1, ARID5B, GOLGA4, SEC31A, WDFY3, COL4A5, IDH1, LARP4, CNP, TRIR, AP3S1, ABCB10, PHF20, PSENEN, AKT3, CALU, ABHD18, PHRF1, FILIP1L, TLN2, TRIOBP, PARP6, ABCC3, TJP1, CLTC, RICTOR, MTSS2, ADGRA3, RSPRY1, RPL13, CSKMT, TMEM158, ITGAV, MAVS, CKAP5, ADARB1, DARS1, FAM120AOS, PPIF, LCMT1, SFTPA1, ADCYAP1R1, B4GALNT2, ACADS, SEMA6D, COX6C, PRDM6, ERBB2, TARBP1, COP1, MYO1C, CA5B, NUP214, EPHA3, FAT1, USP7, GALNT1, LMX1B, RPL9, COL21A1, PROSER3, TBC1D5, TRIP12, NPHP3, BANK1, RAP1B, EFR3A, TIFA, CDK5RAP1, FAM135A, TBX18, SPARCL1, UBE2E3, BAG4, SMPD4, FAM168B, YY1AP1, POU2F1, ECM2, MYO3A, UBE2D3, SMC4, POLD4, SENP6, CBX2, ZC3H11A, IFI44L, PTPN23, LTN1, SSX2, TSPAN3, ORAI3, DNM1, SAFB, SHANK2, MYEF2, TFG, DBN1, NAA35, KLHDC10, CHD1L, STK24, SCUBE1, MKNK2, KPNA5, CTTNBP2NL, NFIC, TPBG, FURIN, CCND1, TNC, SHISAL1, TMEM229B, RASSF3, YEATS2, MIDEAS, ZNF451, ZFTRAF1, SSX4, TTLL3, DDHD1, GOSR1, TBX3, PCDHGB5, ARF6, EEF1D, EIF2AK2, GTF3C3, LSM14A, ZCCHC2, MTHFD1L, ZMIZ1, NCOR2, MARCKSL1, VPS35L, RABEPK, H6PD, TPGS2, FBXL19, NUCKS1, FXR1, CCT4, NR2C2, SH3PXD2A, DPCD, KRT14, SPOCK1, RETSAT, SSX2B, PI4KA, DDX11, HOMER2, TCP1, FLNB, PLXNA3, RPL7, DPY19L3, CERCAM, RPL15, TRERF1, RPL14, XYLT1, JAK2, EBF1, LARP4B, CDH1, PLA2R1, GALNT2, NAGA, ZC3H12C, HEXB, NPR2, LMO7, SP3, SLC35E1, SLC35A4, RNF4, EVL, MVK, EPHB2, FBLN1, FAM193A, TLK2, NPM1, MYH14, GOLIM4, NUP98, NUMA1, ALDH1A3, THOC2, CCDC174, RPL18A, KIF26B, GAB2, FIG4, NFATC3, ZFYVE1, ZBTB12, CFAP36, PSPC1, RORA, SERINC5, KCTD15, VDAC1, PELP1, NMNAT1, THRA, MRPL19, SEC61A1, TMBIM6, ITGB1BP1, DBF4, SRA1, PIK3R1, FAS, CNOT12, L1TD1, FKBP10, RMND5A, PDE4D, SEPTIN8, DDR2, SLC25A5, SEC24A, SUB1, CBX4, CAMTA2, MAN1C1, EDDM13, COL1A1, TRIM8, SKIC3, LBH, PPP6R2, ZFHX4, SAMD1, PHC1, CTF1, FKBP9, QRFPR, PRKAB1, ATP10D, WDR45, WWTR1, MRAS, NAV1, FTO, UNC13A, ABCA2, PARG, ATPSCKMT, SRSF1, TGOLN2, WIF1, CTC1, SFPQ, UBFD1, CEP85L, SCARA5, PHACTR2, FNDC3A, COL6A3, NEK9, CHD2, PCDHB10, DLG5, ATL3, SH3GLB2, UBQLN2, UBE2R2, HNRNPM, ACSF3, TTLL12, PABPC4, PTPRF, YAP1, MRTFB, RPS8, NSD2, FBXO16, SUN1, SHMT1, COL3A1, ATP5F1E, EIF4ENIF1, RIGI, UNC13B, GPT, TAF4B, MCFD2, ALG1L2, TAF1, JAG1, TBC1D9B, RBM28, PACS2, CLN3, ID2, HDAC3, HGSNAT, ZNF431, TMEM263, KLHL5, GATAD2B, KDM6A, NF1, H3-3B, COMMD10, SLC39A11, PEX1, PHETA1, NES, UBE2V2, RNF150, EXT1, CEP350, COQ10A, RTL10, TIMM50, OCLN, PABIR1, EIF4G2, CHD6, PCF11, SPRED1, ARL4C, NCOR1, SH3D19, BRD7, ENGASE, SMAD4, C2CD3, MSI2, MSTN, SLC5A3, UBE2O, BMPR1A, SS18L2, CHRDL1, TSPYL2, CUL4B, SCAF1, STRADA, CCAR1, SYNRG, KCNQ3, MXRA5, RAB5A, RPUSD3, TTC33, LOC112694756, RBBP6, BZW2, NRP2, PRDX2, TNXB, RAI1, BOD1L1, CAPZA2, AGAP5, KCTD2, SIRAL2, USP1, CDK4, PARP3, SERTAD2, LIMCH1, MED28, AP2B1, TBC1D8, TEF, MDC1, RAB15, ZNF704, INTS1, SCAF8, MORN3, CCDC86, SRC, CD34, POLR1D, PRKCB, BCL2L11, MTRF1, RERE, ZNF267, EIF4B, KDM5C, WDR19, MYO5A, FBH1, MBTPS2, EXT2, CSDE1, MRPS30, HIP1, MACF1, LARS1, RNF11, EFNA5, LRRC3, PLAGL1, HSPG2, RALGAPB, MYO9A, SMARCC2, MATR3, TNFAIP2, ATN1, CCND3, XPNPEP3, ALPK1, SZT2, CCM2, TUBB, REV3L, TOM1L2, HS3ST3B1, TOP6BL, BRD8, ARID4B, LMBR1, SERF2, VPS4A, CFAP410, MRPL48, HMCN2, FRYL, PIGP, MYH9, ROBO1, EBF2, NUMB, COLQ, AKR1B1, CA12, COPS5, ARNT2, RHOH, PIP4K2A, ZCCHC14, ANKRD10, STT3B, CNOT1, PCBP1, PREP, SLC35F6, USP34, SAMD5, LAT2, EAPP, CHSY3, SLIT3, CDH23, ST6GALNAC3, ODF2, SIPA1L3, ZNF214, DICER1, ALDH7A1, PCCA, VCAN, SPTBN1, ANKRD11, NF2, CLN5, MAP4K4, UBL5, ZDHHC18, HSPA9, P3H4, NCAM1, NOP56, EPRS1, FAM76B, ZFP82, CSTF1, SYNGR3, LAMB2, ITM2B, SSX1, CCER1, NOTCH1, GALC, CHAMP1, TLN1, CGGBP1, PARVG, TMEM59, EDA2R, R3HDM2, MROH7, TBC1D16, ZNF764, ZNF783, PPP1R13B, NFYA, ADAR, CACNA1B, XRN1, SYDE1, MDGA1, FZD1, CEPT1, EPHA7, RPL4, NKTR, STRBP, IPO13, GPD2, TM9SF2, NACA, AGFG1, ASXL1, FLNA, AFF4, PCSK7, SGSM2, VPS13B, MOB4, WNK1, PDGFRA, LAMC1, ATM, HOOK3, PLEKHA8, TAF15, COL9A2, SHROOM4, CD46, ANKRD36B, SORBS3, SYNE2, MELTF, ZNF514, STAMBP, YAF2, RACK1, EIF3L, WDR36, ZNF394, KCTD7, ADPGK, SUPT16H, UBE2V1, IFITM2, ATF7, UBXN2A, CCR10, USP9Y, SRSF10, RAF1, STX2, JTB, CEP170, FCF1, HUWE1, ZNF8, BSDC1, HECTD1, DISP1, CASC3, TMEM201, DDX5, TGIF2, TAGLN, SLC39A6, ZNF557, GPM6B, OSGEP, PSMF1, GTF2I, NOPCHAP1, SCLT1, FNDC3B, ILK, HNRNPH3, CXCL12, NOTCH3, RAD52, FBRS, PLBD2, DACT1, BTRC, CENPC, RPL10, HYPK, NUTM2A, PTPN3, CELF1, SPIRE1, KDSR, EIF3H, P3R3URF-PIK3R3, RGP1, IP6K2, TRIM32, SCUBE2, DUS4L, CCNC, TTBK2, BMPR2, RBMS2, GRHL1, TNRC18, KDM1B, CCDC88A, FDPS, DGKH, LIG3, NCKAP1, BPTF, UBE2H, ZMYM4, NLGN2, DNMT3A, PGAP1, ZNF347, ANKRD36, RMP64, B4GALT5, NREP, CLSTN3, NARF, ATL2, PPWD1, MACROH2A1, POLR3H, PCDHGB7, FBN1, SAT2, NECAP2, TMEM183A, ZFP36L1, MAPK8, ANAPC1, ATP9A, COG5, SEPTIN2, ZNF549, ABI3BP, ARMCX3, CPSF7, PPFIBP1, CACNA1D, GSK3A, MPRIP, SYNJ2BP, DCAF16, COL25A1, SUFU, ABHD4, RPS15A, RPL21, TMEM25, MAPKAPK5, GLDN, RPS11, CDC42EP4, HMBOX1, PCDHGB2, BAIAP2, DUSP3, EFNA4, FGD6, ARHGEF2, RBM5, USP47, CDC42SE1, SNED1, RBAK, EHBP1L1, JAK1, PRORP, CNN3, MMD, SDC2, STRN3, GNE, MRPL45, ZNF692, IDS, ZNF423, UBA6, KLHL24, FEZ2, POTEI, CNNM2, ZYX, ADGRE2, THBD, TGFBR1, DCAF6, CDH11, SCARB2, ZMAT3, MOB1A, APBB2, NR4A3, OPA1, GMPS, KIDINS220, ANKRD17, RSRC2, DMKN, PFKFB4, MTIF3, ALK, LATS1, PPIL4, SLC23A3, KAT6B, DYNC1LI2, BAG6, ARL17B, GNAO1, NCBP3, DCP1A, SLC39A9, VPS13C, WWC3, APEX1, GABBR1, TM9SF3, PPP4R3A, CSNK2A1, NXN, ODF2L, SETD1B, RANBP9, FRG1, ZNF654, ANXA11, SLC6A15, TADA2A, RANBP17, SPATA22, RNF217, FAM20C, BHLHE41, CTDNEP1, SCNN1A, ALS2, RBM26, MUC6, PPP1R21, ARMH4, DDX17, TNFRSF19, GDAP1, SON, DDB1, CHST11, TIA1, PDS5A, CCNE1, PVRIG, MTMR4, SERBP1, CSNK1G3, GORASP2, ASPH, PIP5K1C, SUGP2, UBE2A, ZKSCAN8, UFM1, OLFM1, LRRC58, FBXW2, ZNF573, BRD3OS, PCBP2, AFF1, CNTNAP2, PDLIM3, MMP16, FAM199X, PCDH9, CNTNAP1, TCF4, KMT2C, NHSL2, WWOX, SPAG9, REEP3, TPR, BARX2, KIAA0825, SMIM14, GANC, MYLIP, TCF25, BPNT2, VOPP1, SNX13, MIA2, WBP2, MICAL3, BRD10, RAC1, ZNF544, ZNF316, ZGRF1, CBFB, TSC2, TSPAN9, MYO10, PEG10, UCHL5, SOX5, JCAD, SUGT1, BBX, RALGPS2, USP46, EXPH5, RNF24, EID1, C10orf90, KDM5D, POSTN, SART3, LIMA1, SPINT2, FAR1, EXOC2, PAX6, POLR1A, FAM241A, KRT15, GDPGP1, ATP11A, WRN, LRP10, C1S, CNOT9, UBE2Z, RNF169, KRAS, TXNIP, AK4, CALD1, TMEM14C, PANK3, APOL1, TNRC6C, ARL17A, SPAG17, ENTPD5, ITGA10, TIAL1, RUNX1T1, CREB3L2, CD24, ELMOD1, PHKA1, ATXN1, NECAB1, VDR, AKTIP, BCL9L, FAM13A, ADAM10, STARD3, KDELR2, WDR91, PLPPR2, PPIP5K2, CATSPER2, ARL6IP5, CKAP4, MARCHF1, LRP4, ZBED6, CCNT2, MTR, HP1BP3, CBX8, SLC35E3, IQGAP3, ADAMTS6, RPL8, DPYSL2, PRKAR2B, BNC2, AHNAK, SLC26A7, CACNA1A, SLC6A16, COL11A2, SLC4A2, TNFRSF21, CD164, RBM14, ARMCX4, TP53INP1, AGAP1, NFIA, TCF7L2, FGF7, SACM1L, TRIQK, STT3A, ELF4, C1RL, SYN2, PEX19, KCTD10, CIAO1, EEF2, FBXO21, ZNF587, RABGAP1, MPV17L, CTSA, PDGFA, ATRX, DMXL1, CTBP1, STAG3, TANC2, SNRNP200, SP100, STK3, HNRNPA2B1, FOXJ3, CMC2, CEP76, CCND2, BCL2L13, PPP6R3, COL9A1, CMTR1, GOLGA2, PGAM1, UGGT1, SENP5, HES1, HMGA2, CAD, FLRT2, CLSTN1, SMAD3, NRIP1, SNX8, ELF2, SLF1, HERC1, CCNI, TMEM131, CS, RANBP2, MRC2, KISS1, NEU4, SPRY3, LUZP1, PPM1G, CREB5, SF1, UBE3A, TBC1D30, SFI1, ADRA2A, ZNF641, COL4A1, ANGEL2, RPL37A, FARP1, STK25, NPIPA8, GABPB2, HMCN1, TCF3, ZDHHC20, JMJD1C, RNPS1, KMT2D, WTIP, KLC2, EEF1A1, SOX11, SP1, MED1, FNBP4, PRMT1, ELOVL1, MXRA7, RSRP1, TMSB4X, ZMYM5, PDZD2, TSG101, HTD2, GLIS2, PPP1CC, AKAP13, BAZ2B, RP9, ZDHHC11, GTF2H2, FBN2, AP3M1, IPO7, KPNA4, SLC2A4, LRRC37A2, MLXIP, HMOX2, SRPK2, BRS3, CIRBP, SNTB2, CYB5D2, EEA1, RPL29, HCFC2, DOCK4, TSNARE1, SRBD1, PIGT, ANAPC16, PPP2R3B, ARID4A, PLS3, ADAP1, TWIST1, PHACTR1, IL17RD, TTYH3, MAPK12, ROBO2, ABL1, ZFHX3, ZNF302, TMEM45A, OR3A2, EIF2B5, LRTM3, SRP72, TRIM69, PATZ1, MARCKS, OAS3, CTNND1, WDR33, DYRK2, CA11, DST, ARHGAP35, ZNF276, UBR3, SCML1, HNRNPH1, HORMAD1, CUL7, TRPS1, RPL3, BTBD19, ANKRD52, RBBP4, ZMYM2, RRBP1, PLEKHA4, SLC9A7, DBNL, YIPF5, NDUFA12, HMGN1, STK38, SNRPD3, USP8, NCOA5, BNIP2, LRRD1, HINT1, ARNT, ADNP, ZNF397, APPBP2, EXOC7, SH3BP5L, UBP1, ORC4, PPP3CB, MLF2, TUBE1, JMY, ZNF528, BACE1, CPNE3, CRELD2, FBXO3, DHX15, ANKRD36C, AOC3, COL12A1, LIMS2, TTYH1, TET2, IL31RA, RARG, HSP90AB1, IRF8, RCN2, SULF2, SPPL2A, ABR, FEM1B, ALKBH5, PLEKHA3, ISG20L2, CACNB3, IGFBP3, EP300, ZMIZ2, TUBGCP4, CLCN5, GTF2H3, URB1, TULP4, PLXNA2, AZIN1, SNRPE, DYNC1H1, RHOJ, NTSR1, ATP2A2, DVL1, ZBTB37, POU6F1, TTC19, TOB2, EML4, PRSS35, CFAP44, NEK6, PCED1A, BUD13, PSAP, RXRA, MYLK, ZNF460, UBA7, THAP4, PKD1, PHLDA1, SOX6, COPA, ANLN, GNAQ, AP1G1, SYNJ2BP-COX16, DNAJB14, KALRN, COPS2, RIPK1, SMC3, PPP1R9B, DCAF17, VMP1, JMJD7-PLA2G4B, SMARCB1, CXADR, SPG11, SMG6, ZNF462, AHI1, NAA15, RPL19, SH3GL2, KLHL22, CHMP2B, KCNN3, KIAA1217, APOL6, ACTB, USP25, FSCN1, STRN, PTPRA, KCNK6, ARID1B, KSR2, HDLBP, RAPGEF2, RABL3, GPR174, PDK3, DAP3, SACS, UBALD1, UGCG, ZC3H6, ERCC6L2, SIAE, TAP1, RNF10, HNRNPC, RANGAP1, PRPF40B, TTC1, LAMP2, RREB1, TAS2R19, TNFRSF1A, CLCN3, CCDC120, CRLF2, PIP5K1A, ZDHHC11B, HNRNPR, EIF2S3, TM9SF4, THSD4, SUCO, ZNF70, SMN1, ZBTB21, GRIK3, CEBPZOS, ZNF721, GLI1, ZNF605, GOLGB1, BRIP1, VAC14, MLLT6, ANAPC5, ZNF791, ARPIN, RBFOX2, MYD88, SLC23A2, METRN, TLL2, CRY2, PRDM10, RBMX, SARAF, XYLB, CBX6, SLC11A2, MED13, ARRB2, TRPC1, DCAF7, ARMC10, DAPK2, PABPC1, BFAR, POLR2K, GSPT1, TXNDC16, LANCL1, CCDC57, TRIM71, PDXDC1, YTHDC2, NCOA2, FAM120A, ZNF395, NSF, KDM5B, NDC80, VPS41, CASTOR1, HIPK2, ERVW-1, TAPBP, ZFP90, MDFI, CYP26B1, TMEM132B, SLC37A2, B2M, CHD9, TLE3, RPL7L1, VHL, SH3BGRL, TUG1, MTPAP, KIF1A, ECD, FUS, MTARC1, SETD4, SDK2, AP3B1, TPI1, GNB5, VIM, NFIX, LEMD2, CDK6, BRCC3, RABEP1, AHNAK2, BGN, THOC1, SPG7, CREBBP, NFXL1, TRAPPC11, PEAK1, SMAD2, CARHSP1, RPL22, EGFR, QRSL1, DCUN1D1, BANP, CRYZ, PAK3, SERINC3, WDR43, TNFAIP8, PTDSS2, ZNF211, SOS2, NUFIP2, LETM1, SLC35B4, GPR107, PDGFRB, DDX3X, CD74, ABCC5, DCBLD2, FLNC, IRF3, ZNF354A, LRRC69, SUMO2, CYB5R3, EXOSC6, CEP126, RNGTT, SLC38A10, GTF2IRD2B, CALM2, EPN1, MTRR, HAPSTR1, PDXK, CCNG2, GFOD1, UBC, GRK3, SNX29, ARHGAP17, CACUL1, LRIG1, GFRA1, CASR, CACNA1C, TTC28, DCUN1D4, FN1, HERC2, RABGAP1L, TXNL1, UBR1, SREBF2, ZBTB20, DYNC2H1, LRBA, EPG5, OAZ2, SEC24D, RBM15B, HPX, ZNF334, LRIG2, PRPF8, LENG8, RTKN, MIF, CRISPLD1, NUCLEOLIN, HTRA1, MRPL17, SCART1, CD63, MTERF2, DHX35, KIF26A, RPL11, RPL31, CTNNB1, VPS13A, IGF1R, ATP2B2, VEZF1, TRIM29, AFF3, DSP, CLNS1A, PTPN13, MMP24OS, NIPAL3, PDIA3, TMPO, CABLES2, ALOX15, ANKRD16, LRRK1, ZC3H13, LARP1, CASK, TLE1, LTAP1, TPRG1L, TMEM63A, RSF1, FAM161B, CNOT4, ABHD16A, FHL1, RPL36, ZNF444, CBL, PCDHA4, CRACD, BAZ2A, RPL12, MAGI2, ZMYND8, CLTCL1, SPON2, MMP14, EGR1, CCDC125, ZNF207, BCLAF1, ZNF480, L3MBTL1, PJA2, GABRA2, NUTM2B, B3GNT9, TRAPPC2L, ITPR1, LONP2, LRRC41, QKI, PARP10, RPL27A, POLR2J3, NRP1, RLIM, DDX31, FKBP15, SEMA6A, PHF21A, KLF9, CSF2RA, AP1G2, TRAM2, DNAJC10, CNN2, NAT10, YPEL2, COPRS, PDPR, SLC22A5, TIMP2, CEP290, FAM32A, ZNF638, TPM3, MMP2, EEF1B2, PLAGL2, BRAF, ASXL2, UBR4, PTPRM, FAXDC2, NR2F2, NALCN, SF3B3, TSPAN11, MLYCD, NR3C1, CRMP1, MON2, GRN, EBF3, PROS1, AGO3, ARL1, TMPRSS13, ETV6, COQ4, NUP155, MALT1, FAT3, LAPTM4A, ZNHIT6, WDR26, HACD3, SESN1, ZNF711, MAK16, SDCCAG8, ESYT1, SKI, RYBP, RASSF8, LETMD1, PCDHGA3, TTYH2, NAALAD2, SSU72, ZBED3, NKD1, QSER1, BCL2, STYX, FER, PCDHGA2, ACIN1, SREK1, PHAX, LRCH1, BCOR, TTC7B, ADAMTS3, NADK, SNAI2, CASP8, CDIN1, DNAH11, POLR2B, TEX13D, LAMA5, MAP4K5, SFT2D2, RPS23, NAA40, MARCHF6, OR1B1, CCDC22, CFLAR, NUPR1, ATF7IP, ULK2, NAP1L1, GAS7, HERC4, CACTIN, PIANP, INSL3, PRDM15, IGF2R, KLC1, CXorf38, FAM222B, LRP1, DNAJC3, UNC119B, GPRC5A, HEXIM1, C9orf40, ZFYVE9, CDK11B, HELB, SFTPB, LAMA4, MRM1, STAC2, N4BP2L2, RBM39, ARCN1, TASOR, SERPINB6, PTGR2, SRP9, SLC46A1, ECEL1, BDP1, ZNF571, GID4, PTMS, BTBD9, NT5DC3, PIGM, SRSF5, BACH1, HELZ, BRD3, MFN1, HNRNPA1, CEP55, ARHGAP26, SYNE3, EIF3A, ZNF3, COPB2, CTIF, PNMA1, VSIG10, MPHOSPH8, DENND4A, TERF1, ARIH2, TFDP2, NDUFAF4, IFRD2, ZNF83, RAB2A, MTDH, RAD51C, PRXL2A, TMEM98, LRRC8C, CTDSP2, DTX3L, SLC16A8, CDC40, GABPA, C3, MXRA8, GPRC5B, CLIP1, TMEM259, ORAI2, ZC3H14, DAZAP2, TMEM184C, NRXN1, GABRE, SSH1, SEPTIN11, SYNPO, FBXL5, MYO1D, ACTN4, SNRK, SLC4A8, COL6A1, SNX14, YY1, SPIN1, RPS2, DCTN1, NFE2L1, SYNCRIP, TOP2B, INTS10, XIAP, ASAH2, RPLP2, DGUOK, TLE5, CUX1, NBAS, UNKL, ARHGAP1, TNFRSF14, SLC29A4, MCPH1, HADH, ALMS1, ZXDC, CSNK1A1, CCDC102B, FBLN5, MDM4, RRP12, TENT5C, PLEC, SSBP3, GPR135, DDX39B, OTUD6B, OTUD3, H3-3A, CPNE1, PALS2, DDR1, PHF12, IL3RA, FOSB, GCN1, COX19, KSR1, SHISA2, NUP62, SERPINB9, MAML1, ERMP1, JMJD4, GRB2, RBM18, NR2C1, PBX1, RSPH3, PUS7L, RHBDD2, EMC3, FAAH2, GAPDH, BSG, PSMB2, ARHGAP5, SMOC2, DHFR, YWHAE, TCF12, SNX32, CBX5, DCHS1, ELP3, ERLIN2, MED13L, ZNF512, MOV10, KMT2E, GPRASP2, CCDC47, ITGAX, KMT2A, ATP8B1, HIF3A, SRSF6, RPL7A, TBX19, OPHN1, PKP4, INTS3, SAMD4B, YWHAZ, LGALS1, UQCRC1, ZNF37A, SASH1, COX6B1, EIF4E3, GOLM2, SPTAN1, FOXN3, BACH2, BUD31, PHC3, STAT5B, NPIPA1, GABARAPL1, PKD2, ABHD5, ACTG1, ETNK1, LIX1L, GRM4, USP9X, FXN, MCM7, STX16, RAPGEF6, PTGFR, SPCS3, ZSCAN2, FASN, DSTYK, ZNF652, IFT140, ARID1A, TPP1, MAZ, MAN2C1, COL27A1, ANTXR1, RPL26, MNT, TBCD, SLC25A22, CBX1, FKBP5, PDCL, TBL1XR1, KDM5A, PPP3CA, SELENOI, NPEPPS, COL5A1, SUSD1, DCAF10, RPS13, RAB11FIP4, TMEM116, SMARCAD1, FRMD6, CCL28, CDON, ACRBP, TBL1X, COLEC12, PXDN, TAOK3, DIS3, SLC35B2, TANC1, KDM3B, ARB2A, SSH2, SLC1A5, POLR2A, AMFR, AXIN2, FOXP1, MBD5, SSTR2, TMCC3, ZNF318, PCYT1A, SPDEF, TOGARAM1, RPRD1A, MRPS16, ANO6, BBS5, GLI3, ZBTB1, ZBTB43, SLC24A5, GRSF1, NR1D2, KANSL2, PDE4DIP, ABI2, FARP2, NAIP, TLE4, BLTP2, AKT2, THAP5, CCNJ, VCP, TUSC3, LHFPL2, ATXN2, SERPINE1, FTL, PPL, SCYL2, DENND5B, KIAA0586, KAZN, EIF3J, COX20, MFN2, NUP50, NCOA7, LPP, MCAM, PRDX3, ZNF384, LAMA3, TMTC2, GYS1, NFAT5, TENM3, GGT5, GOLGA8R, VCL, RPL23, PGGHG, GALNS, RIPK4, CREBZF, XPO1, DENND1A, TAF9, KIF5B, SLC6A8, PPP4R2, AKAP17A, PRND, ADGRL2, PNRC1, FBXO31, FOS, GRK2, RBM12, NOL6, MAX, APEX2, ZNF251, ATG2B, ZKSCAN2, DBT, KLF6, UBE2G2, EPHA4, TMX4, ZNF790, ATAD3B, IQGAP1, ARHGAP29, CIAO3, LDLRAD3, MRPS6, IVD, RPS3, PCSK5, PTMA, FUT8, AUTS2, TRIM44, ZIC5, CIC, OGT, TOMM20, NAB2, ZNF382, ADGRE5, TGFBI, ST3GAL3, MYH10, BTBD1, SH3RF3, CDK12, HECTD4, MAPK7, ZNF569, RNF213, TRA2B, PRMT2IP, COL1A2, ADCYAP1, PHIP, DZIP3, MEF2D, ATXN3, CAVIN1, ABCC4, RUSC1, TMEM97, DEK, WSB1, SSBP2, NIT2, NID1, STAT2, STK35, IGF2BP3, COMMD3, TEAD1, CD81, C2CD5, HNRNPA3, BRWD1, C8orf74, JUP, DCTN4, HADHA, DENND4C, SRRM2, KLHL12, SMG5, SULF1, NUCB1, EZH2, HNRNPU, HAUS6, SLC25A29, PRMT7, TECPR1, GPI, TBC1D23, RAB21, NBN, STK33, NOC2L, WDR74, ERC1, KAT7, TNKS, MAGI1, CLASP2, NBEA, YME1L1, CIT, ERCC1, FGFR2, ZKSCAN7, ARPC3, MAP4, YBX3, ESPN, POGZ, RBM12B, CAPRIN1, GSTM2, SUSD2, SMARCA4, SET, SMARCD1, EPB41, TOMM40, UBAP1, ZNF678, STOX2, LRFN1, GNAS, UCHL1, PNISR, HOXB3, GNAI2, QRICH1, TSC22D2, PLEKHF2, ZNF616, TCF20, GPCPD1, TASOR2, ERI1, ZNF106, XPC, RAB5B, TPM4, CYBRD1, BTAF1, ACP1, TRANK1, HEPH, PAX5, RPAP2, NBR1, UTP20, PAQR7, DLG4, DCK, BUB3, SLC9A6, NFIB, EWSR1, SNX1, CTPS2, FGFR1, ZNRF3, INTU, SPATS2, GGA2, MEAF6, SRCIN1, STX6, MGAT5, PTCH1, CORO1C, STAU1, KHDRBS1, ILF3, RAB5C, LIMD1, DNASE2, G2E3, CANX, ZIK1, BCL9, ITPRIPL2, EP400, EIF5, BMS1, ZEB1, ADD3, ANKIB1, NPIPB5, ZC2HC1A, NUMBL, PODN, CHST2, PIGN, PHKB, ZBED4, APCDD1, FBXL20, FAF2, PHLDB1, CCDC66, LRCH3, PDPK1, PRKDC, MTERF1, PAFAH1B2, CAND1, ZNF469, CCZ1B, CEP295, TNFRSF25, KRT8, EIF3G, GLUL, KIF27, ANKRD44, RLF, SIRT7, PRRC2C, NOL9, COL18A1, ZNF503, PLCB4, ZC3H7B, EEF2K, NDRG4, BRD4, MAGT1, ARPC4-TTLL3, TRA2A, CATSPERT, SERPINE2, JAK3, TLK1, ZFP91, PDIA4, GXYLT2, QARS1, BCL11A, ITGA9, CDS2, MADD, MAP1B, SBNO1, FAM20B, BOD1, CTNNA1, SLK, TBCK, AREL1, RGS22, WNT5A, MGAT4A, VKORC1L1, RORB, CERS5, NAMPT, TPT1, FSIP2, FCRL4, NEDD4L, STAG1, ZHX3, RBPJ, FBXO42, PCNX4, SLC25A6, CCNY, TTC17, PODXL, PTAR1, CLCN6, ALDOA, C19orf12, CCNYL1, SRSF11, COL6A2, TTC3, COL7A1, SPRED2, HELLS, WDR6, RBMS3, ADAMTSL1, VPS13D, MECOM, PAX9, ZFYVE26, GCC2, GON4L, PRKAA1, MEF2A, RAD54L2, DROSHA, PJA1, DYRK1A, RAD21, WIZ, MAP4K2, AGMO, ATP2B4, CDC42BPA, DCUN1D3, ZNF518A, TBC1D12, AKAP9, MID1, SMG1, CTSD, CSPG5, NIFK, MAMDC2, QTRT2, DDX6, TMEM132C, PBK, ALDH1A1, FAM174C, MBTPS1, MAP3K20, ZNF703, CASZ1, FADS1, MINK1, IFI16, AKAP12, EPOP, ARFGEF3, TPRG1, CCDC7, AKT1, CDC25B, RPL17, ZNF644, PTPN4, MMACHC, DIPK2A, SETD3, FAM135B, SLTM, SSX2IP, SEPTIN9, UBN2, ZNF24, TBC1D20, EPB41L5, CD44, ZNF219, TET1, PARD3B, MECP2, TOMM70, TRIM56, SERPINF1, KLF7, GNS, LLGL2, CILK1, RBM20, THY1, KLF13, ARGLU1, OSTM1, ZNF407, PRTFDC1, RGS5, CTTN, SGTA, RNF149, SESN3, ALG10B, PIGL, MUC1, DOT1L, AVL9, THAP12, UBR5, SEMA5A, NOL3, MPDU1, ZNF559, AGO1, SUPT5H

Column: ADVS-11-2404510-s002.xlsx-Table_S3-Unnamed_2
Genes (108): WDR77, TTLL2, IRAK3, WNK1, RPS26, MBTPS1, BIRC6, CHM, ARHGAP5, WSCD2, TRAPPC9, SRPK2, USF3, DOCK11, AHNAK2, NBEA, KIF1A, PHLDB1, MBNL1, MRNIP, ARMH3, MPRIP, R3HDM1, CSDE1, NCOR1, DDX31, SENP6, ADCY9, SLC2A11, KIAA1549, ZNF518A, CHTF8, AEBP1, FRMD4A, HNRNPC, RPS27, NCAPG2, BAZ2A, TICAM1, GLI3, DUSP3, ZSCAN12, HIVEP2, SULF2, PHLDB2, NES, ITPRIPL2, KDM3B, LTBP3, ZNF436, POGZ, EXOC4, ASH1L, ADGRL1, SPATA22, LRBA, AFF4, HIPK3, ENO1, RPS25, BAZ2B, USP9X, TLN2, MAST2, HSD17B4, ADAM12, CFLAR, ATXN2L, GRB2, HERC2, HTD2, LETMD1, NUP85, FER, PDHA1, ANAPC5, GUCD1, FOXJ3, COL5A2, MTR, PIAS1, COLEC12, TNRC18, AP1G1, MORF4L1, IDH1, NCOR2, N4BP2L1, ZNF433, ADI1, ZFHX4, EDA, CRYBG3, ERAP1, CCAR1, PPM1D, TNPO1, PCDH18, THAP11, MIS18BP1, ATP2B1, AKAP13, EPHA3, TMEM205, TM9SF3, CEP57L1, CUL4B, PAM

Column: ADVS-11-2404510-s002.xlsx-Table_S3-Unnamed_3
Genes (107): DYRK2, ALS2, EEF1D, ANKRD11, MYH14, LANCL1, CSNK2A1, SPAG9, HUWE1, RPUSD4, WDFY3, HMCN1, CLTC, ADCYAP1R1, NBN, PXDN, DNMT3A, ZNF334, C1RL, RBM33, ZFHX3, MAGI1, RIPK4, TLL2, ZGRF1, SMARCD1, LPGAT1, MPRIP, HMGB1, MCAM, FNDC3A, KDM5C, MTPAP, DNAH11, ATXN3, PDGFRB, MMD, KMT2E, EIF5, SOX5, RAC1, TTL, COX6B1, ZNF692, COL25A1, ZNF764, SULF2, LRP4, LRRC69, PSD3, KCNN3, ACADS, EFNA4, BLTP2, CCDC88A, MYCBP2, EP300, COPRS, HDLBP, VPS13D, MIF, UBE2O, TRIP12, ADGRE5, ADAR, SLC38A10, HDAC3, QRFPR, CD46, SLC25A29, BHLHE41, PLBD2, ZNF480, RALGAPB, ZBTB12, MMP2, PARP10, EP400, KIDINS220, FARP1, FLNC, FRMD6, DMXL1, CCDC102B, SRSF6, ZNF423, KAT6B, KIAA0586, JMJD1C, UBA7, OR3A2, NPR2, DENND4A, CTIF, NFE2L1, SLC4A2, NDUFA12, L1TD1, EFNA5, ARID1A, PABPC1, CTTNBP2NL, PDK3, CTDSP2, ZKSCAN2, TMEM132C, LRIG1

Column: ADVS-11-2404510-s002.xlsx-Table_S3-Unnamed_11
Genes (65): PCDH18, AHNAK2, NCOR1, PIAS1, RPS25, MRNIP, NCAPG2, MIS18BP1, GUCD1, LTBP3, ANAPC5, TLN2, RPS26, ERAP1, HIPK3, ATXN2L, CUL4B, MPRIP, FER, BIRC6, ENO1, WDR77, BAZ2B, HIVEP2, ZNF433, MBTPS1, ADI1, CRYBG3, HERC2, ATP2B1, SRPK2, WSCD2, EDA, LETMD1, EPHA3, MAST2, AEBP1, USP9X, ZSCAN12, USF3, NBEA, N4BP2L1, AKAP13, DDX31, TMEM205, NES, CHTF8, SULF2, ARHGAP5, TNRC18, KIF1A, LRBA, FRMD4A, PHLDB1, TNPO1, NUP85, SENP6, FOXJ3, NCOR2, ZNF518A, EXOC4, TRAPPC9, MORF4L1, COL5A2, ASH1L

Column: ADVS-11-2404510-s002.xlsx-Table_S3-Unnamed_12
Genes (66): C1RL, SLC25A29, RAC1, MMP2, ALS2, FARP1, PXDN, ZGRF1, TMEM132C, COX6B1, NPR2, ZNF334, ADCYAP1R1, FRMD6, SLC38A10, HMCN1, DMXL1, RIPK4, PLBD2, CTDSP2, CLTC, MCAM, ZKSCAN2, LANCL1, EEF1D, CCDC88A, MAGI1, SPAG9, DNAH11, COPRS, HDAC3, VPS13D, ADAR, SRSF6, PABPC1, PDGFRB, ACADS, RALGAPB, ZNF480, CSNK2A1, MYH14, BHLHE41, NBN, DNMT3A, FLNC, ARID1A, HDLBP, LPGAT1, DYRK2, ZNF764, CD46, UBE2O, PDK3, JMJD1C, MYCBP2, PARP10, UBA7, KDM5C, SLC4A2, ZBTB12, FNDC3A, SULF2, ZFHX3, NDUFA12, ZNF692, LRP4

Column: ADVS-11-2404510-s002.xlsx-Table_S4-Supplementary_Table_S4_Cell_marker_for_cell_cluster_annotations
Genes (6): CD3E, CD3D, MS4A1, CD79A, PTPRC, CD19

Column: ADVS-11-2404510-s002.xlsx-Table_S4-Unnamed_1
Genes (5): TCL1A, CD22, CD4, CD83, CD19

Column: ADVS-11-2404510-s002.xlsx-Table_S4-Unnamed_3
Genes (6): CD68, CCR7, CD14, TCF7, CD163, SELL

Column: ADVS-11-2404510-s002.xlsx-Table_S4-Unnamed_5
Genes (5): IL2RA, CTLA4, C1QB, FOXP3, C1QA

Column: ADVS-11-2404510-s002.xlsx-Table_S4-Unnamed_6
Genes (6): CCL5, GZMB, S100A8, S100A9, GZMK, MMP19

Column: ADVS-11-2404510-s002.xlsx-Table_S5-Supplementary_Table_S5_List_of_Key_Genes_Including_Both_Oncogenes_and_Tumor_Suppressors_in_Our_Targeted_Sequencing_Panel_n_389
Genes (198): COL5A1, IL6ST, APC, ZMYM2, NTRK3, CDKN1A, PSIP1, H1-4, ALB, CASP8, CDKN2C, GABRA6, CTNNB1, KEL, GPS2, FANCM, SDHC, PDGFRA, EZH2, USP9X, CREBBP, MET, MSH2, BARD1, CHD3, MGA, FANCA, FBXW7, PMS1, AXIN2, FGFR1, AXIN1, RPL5, PHOX2B, KMT2C, KDM5C, KIT, SPTA1, PIK3R1, FH, SMC3, KMT2D, ELF3, MED12, MLH3, TP53, HLA-B, CD70, TSC1, IRF2, POLD1, RAD21, PIK3CA, MTOR, KDM6A, CHEK2, JAK2, TCF12, FGFR2, RAD52, DDX3X, TGFBR2, EPCAM, ERCC4, AR, H3-5, ZMYM3, EPHA3, SMAD4, STAG2, HGF, RECQL4, FUBP1, SDHD, MLH1, ERBB2, BRIP1, ESR1, SMARCA4, AMER1, ASXL1, BAP1, ALK, RNF43, PRKAR1A, CDKN1B, CHD4, ZFHX3, NF1, ERCC2, CD274, SDHB, EP300, LZTR1, MITF, PDCD1, ASXL2, NOTCH1, ARAF, TBX3, POLQ, ERCC3, KMT2B, MUTYH, CSDE1, ATR, CYSLTR2, SMARCA1, MAP2K1, FOXA1, ACVR1B, BTG2, LATS1, FANCC, ARID1A, RASA1, CDC27, PTEN, PIK3CG, CDH1, SDHA, NKX3-1, NBN, CHEK1, MAP2K4, SMC1A, HLA-C, PRSS1, PALB2, BRCA1, RAD51D, GNA13, B2M, BLM, GREM1, SMAD2, NCOR1, MSH3, ARHGAP35, WT1, KEAP1, SMARCB1, CTCF, PAX5, VHL, PMS2, MRE11, STK11, SPEN, ATRX, LATS2, PTCH1, TAF1, BMPR1A, RBM10, RAD51, GATA3, CDKN2A, NTRK1, PBRM1, SOX9, TRAF3, RAD51B, TCF7L2, MEN1, NOTCH2, DICER1, RAD51C, FGFR3, RB1, PLCB4, RECQL, KMT2A, GNAS, CHD1, ATM, CDK12, EGFR, MAP3K1, PPM1D, RAD50, POT1, FAT1, PLCG1, MSH6, SETD2, CYLD, JAK1, ARID5B, TLR4, NF2, TBL1XR1, HLA-A, BRCA2, TSC2, RET, ARID2, CIC

Column: ADVS-11-2404510-s002.xlsx-Table_S5-Unnamed_1
Genes (131): TET1, SOCS1, EPHA7, MST1, CBL, AKT3, SMAD3, PAK5, NFE2L2, RAC1, RPS6KA4, ANKRD11, PIK3CD, CTLA4, GTF2I, DIS3, TP63, SOS1, RPTOR, TNFRSF14, GSK3B, ERBB3, DNMT3B, ERG, MEF2B, FOXO1, EPHB1, PIK3CB, PRKCI, H3C2, H3-3A, TCF3, KNSTRN, H3C10, AXL, STAT3, DAXX, SPOP, TGFBR1, PARP1, AKT2, SDHAF2, MAPK1, PTPRT, DNMT1, BCL6, FOXP1, U2AF1, IDH1, KLF4, GNAQ, H3C3, CRLF2, RIT1, IRS2, SPRED1, BCL2L11, PLK2, MAP2K2, SMO, RAF1, EPAS1, RICTOR, ACVR2A, PPP2R1A, ERBB4, CCNQ, PIM1, PDPK1, IGF1R, FOXL2, CUL3, RPL22, LYN, NUP93, IDH2, JUN, ERRFI1, TRAF7, BCL10, PPP4R2, PREX2, CCND3, CDK6, PTPRS, MYC, AKT1, GATA2, BRAF, MYOD1, HNF1A, SUZ12, MAP3K13, RRAS2, IRF4, ETV6, WHR1, ACVR1, EIF4A2, KDR, PTPRD, ARID1B, SMARCD1, DNAJB1, H1-2, GLI1, RHOA, PIK3R2, MYCN, HRAS, NCOA3, NRAS, PPP6C, RHEB, GNA11, SESN2, BRD4, SOX17, CDK4, PGR, MAX, KRAS, EIF1AX, BCOR, RXRA, PRDM14, MDC1, POLE, FGFR4, CCND1, INPPL1

Column: ADVS-11-2404510-s002.xlsx-Table_S5-Unnamed_2
Genes (16): CEBPA, RARA, CARD11, TET2, PTPN11, CD79B, IKZF1, XPO1, CBFB, RUNX1, NSD1, FLT3, SF3B1, MYD88, SRSF2, BCL2

Column: ADVS-11-2404510-s002.xlsx-Table_S5-Unnamed_4
Genes (20): FGFR1, TERT, ROS1, RET, BRAF, PDGFRB, FGFR2, ALK, EWSR1, FGFR3, NTRK1, TMPRSS2, ERG, ETV6, KIT, EGFR, AR, ADGRG6, NTRK3, PDGFRA

Column: ADVS-11-2404510-s002.xlsx-Table_S5-Unnamed_5
Genes (8): PTEN, CD274, BRCA1, BRCA2, RB1, ATM, TP53, CDK12

Column: ADVS-11-2404510-s002.xlsx-Table_S5-Unnamed_6
Genes (9): CYP2D6, UGT1A1, FGFR4, NQO1, TPMT, HSD3B1, HOXB13, DPYD, COMT

Column: ADVS-11-2404510-s002.xlsx-Table_S5-Unnamed_7
Genes (84): PTEN, MCL1, CCNE1, MITF, PIK3R1, AKT2, FBXW7, FANCC, NTRK1, MAP2K4, PDE4D, CSMD1, DROSHA, FOXA1, GPC3, STK11, KMT2C, TSC1, KIT, FANCA, MYCL, WT1, MYCN, PDGFRA, ZBTB16, APOBEC3B, SMARCB1, ERBB2, NKX3-1, MET, MSH2, KRAS, BRCA2, MYC, ALK, JUN, EGFR, NF2, SUFU, FANCD2, CHD1, ATM, CDKN2A, TP53, MDM4, PBRM1, SMAD4, PPM1D, MEN1, AR, APC, RAF1, AMER1, MDM2, INTS4, PAX5, CDK4, BRCA1, TSC2, CDKN2B, SKP2, CD274, CHEK2, MLH1, VHL, AXIN1, RB1, KDM6A, NF1, PRKN, ARID1A, LRP1B, CDK12, FGFR1, CCND1, SOX2, WWOX, IGF1R, FLT4, CDKN2C, TERT, PIK3CA, FLT3, NCOA3

Column: ADVS-11-2404510-s002.xlsx-Table_S6-Supplementary_Table_S6_Core_oncogenic_program_genes
Genes (413): HDHD5, TMSB10, TRAPPC1, SLC25A23, ITPA, CRLF1, CYC1, KRTCAP2, DBNDD1, EEF1D, PGD, NDUFB2, SEMA3A, PAX9, COX5A, FSD1, C2orf68, SMC2, NDUFB10, BSG, SLC35B4, PRELID1, RACK1, SH2D4A, ATP5ME, AKR1B1, RGMA, LY6E, ATP5MK, MRPL17, ALX4, SULT1A1, NAT14, COL5A1, COX4I1, DYNLRB1, OGG1, RHOBTB3, NDUFA13, ATIC, SUMF2, ATP5MC2, SERF2, POLR2F, NUTF2, NDUFA8, ATP5PF, HMG20B, MGST1, PRXL2B, IFT81, VKORC1, ERGIC3, CIAPIN1, ASB13, G6PC3, PAX3, ATP5F1A, CAPNS1, HINT1, CHCHD1, FGF9, GADD45GIP1, PPIA, GSTO2, ADGRG6, COX6B1, UBE3B, VCAN, PSMB7, VPS28, MRPS17, RABAC1, APRT, SIGIRR, SIM2, NDUFAB1, TWIST2, ATF7IP, PAFAH1B3, SNRPF, SFN, POLD2, LARP1, RGS10, LDHB, RUVBL1, NDUFS6, KRT15, UCK2, CNMD, ZNF212, MRPL28, SLC33A2, PPIB, PIGM, NDUFA7, EXOSC4, EIF2AK1, C1QBP, LOXL1, RBM6, MAGEA9, COX7C, PRDX4, GLB1L2, TELO2, RANBP1, DCHS1, MTG1, MRPL35, MYBBP1A, AKT1, CSAG3, TIGD1, CSE1L, NHP2, CD320, PRKDC, DPEP3, LSM4, PGLS, MAB21L1, KRT8, PSMA7, SMARCA4, CLDN4, APP, FGF19, ELOB, ING4, COX6C, CNPY2, SSX2, VPS72, PHF14, COX6A1, HIGD2A, TUSC3, HYAL2, LSM7, GOLM1, ARL6IP5, UQCR10, RBM26, NT5DC2, SRM, TXNDC17, NME2, EIF3K, TTYH3, COX5B, DCTPP1, ARL6IP4, TXNDC9, GCN1, ARF5, VSNL1, WDR12, ELOVL1, NDUFB9, CALML3, DCXR, HOXD11, RNPEP, TKT, PDCD11, ATP5MJ, NDUFA3, MMP14, SNRPD3, UBE2T, UBA52, NSMF, SARS2, CRMP1, GDI2, UQCRQ, AGPAT2, ETAA1, SRSF9, IRS4, AGPAT5, EIF3H, STMP1, TOMM40, FADS2, ATP5PO, GAPDH, TXN, UPK3B, TIMM8B, GGH, COL18A1, PLP2, CCT3, MRPL52, AHCY, CDK2AP1, NKAIN4, BCAP31, KDM1A, NUDT5, CTAG1A, METTL3, POLR1B, EEF1B2, OST4, CSTB, TMEM147, FLAD1, DNMT3A, PIGQ, TMC6, GPRC5B, MGST3, HSD17B10, MIS18A, ANAPC7, GNAS, SLC25A6, PSMD4, MZT2B, SSR4, TMEM101, PFKL, PTPRF, MAGEA4, GLI1, NRBP2, COXFA4, DCP1B, ADGRA2, PEBP1, ITM2C, BMP1, APEX1, PYCR1, PATZ1, TOMM7, BBLN, BOP1, SLF2, ZNF605, RUVBL2, MDH2, SLC6A15, TMA7, DAD1, NNT, HERC2, TOMM6, CHCHD2, PRDX2, MTLN, PIGT, RNASEK, NDUFA1, HYLS1, COL9A3, MDK, POMK, SYNPR, REST, NIPSNAP3A, NUBP2, NOMO1, ZFTRAF1, CD7, ENO1, TUBG1, NEFL, NREP, SNRPD2, SHMT2, SELENBP1, CD63, SERTAD4, PFN1, USP5, NPEPL1, AKR1C3, PTPRS, MRPS21, CTAG1B, TBCD, BCL7C, SETD4, MIF, MBD6, NDUFB4, DPYSL2, AUP1, OBSL1, CCDC137, RABL6, NDUFA11, DHFR, IMP3, RNPC3, PPIP5K2, NDUFS8, UQCR11, MRPS26, SIX1, KIF1A, EIF3C, MRPL58, GUSB, ELAC2, PPP1R16A, EPRS1, ATP5F1C, VARS1, THY1, PSMG3, GFUS, FARSA, PXDN, FMO1, NME1, NICOL1, MAGEC2, PSMA5, MKKS, CAD, NEDD8, NACA, PUM3, RBX1, SOX11, BRK1, ATP5MF, ATRAID, OXLD1, PCDHA3, FBN3, FARSB, TSPAN3, ALDH1A1, TMEM177, CBX6, ALG3, COA5, TSR3, UQCRC1, HNRNPD, UQCRB, MRPS34, CLNS1A, ATP5F1E, EEF1G, PKD2, MAP1B, CST3, LAMA2, SH3PXD2B, AURKAIP1, COL6A2, SSX2B, TXNDC5, JMJD8, EDF1, MRPL4, CKAP5, NDUFB7, MATN3, FADD, SPCS1, PDIA4, MRPL12, APEH, LUC7L3, PDCD5, MRPL15, FAM50B, EML3, GLB1L, BTF3, NSUN5, TUFM, PFKP, HOXD9, TMTC2, ROMO1, YWHAB, ATR, PUS7, SULF2, UCP2, TAFA5, NDUFB3, TIMM13, CSTF3, EIF4EBP1, SSNA1, NOMO2, GEMIN7, NDUFB11, EXOSC7, PARK7, SRI, SMC3, GNPTAB, KRT14, TFAP2A, PET100, CRIP1, SPDYE8, KNOP1, LGALS1, DGCR6L, DYNLT1
